Gene lists read by software from the paper's tables and supplementary files (Rummagene). Names were converted to human gene symbols, whatever the organism studied; row order is not kept.

Genes (13): JMJD1C BAK1 CDKN2A IKZF3 ERG CEBPE TET1 ELK3 LHPP ARID5B IKZF1 MYB GATA3
Column: 41587_2022_1341_MOESM2_ESM.xlsx-Supplementary_Table_3-Supplementary_Table_3_Fine-mapped_variants_of_the_ALL_risk_trait
Caption: end, we investigated the enrichment of genetic variants associated with increased risk for severe COVID-**1**  Supplementary Tables 1–5

Paper: PMC9646486
